Paper: PMC11979139
Source: Rummagene, which extracts columns of genes from supplementary tables. Genes are given as human symbols even where the study used another organism, and not in the table's order.

Column: Table1.docx-0-Unnamed_0
Genes (479): PMEPA1 GSTO1 POSTN ENC1 ADAMTS4 CTNNB1 PSMA5 CXCL9 PREX1 GNLY GBP4 PHLDA1 ZDHHC20 LGALS1 H2AC11 OAZ2 DEK SOD1 PTMS SPARCL1 RGS1 KIAA1217 IFITM1 GBP5 LUM OLR1 PLIN2 GABRE LMO7 KDR RGS5 TPD52 THBS1 IGFBP5 MYADM LY6E TMEM123 FNDC3B TP53I11 PSMD3 PDGFB S100A2 PFN1 ARPC1A CLIC1 MRC2 PTP4A3 PSMB1 HSPG2 TRIM22 PTPRG PSMA7 FN1 NHSL3 IDO1 MICAL2 FLNA ESAM CNN2 ACTB ACTA2 SPI1 GATA3 HECW2 CAPN13 GTPBP4 MARCKS KRT7 WIPF1 AZGP1 ANTXR1 HLA-F CP VASP CRYBG1 CAP1 ID1 USP18 PTK7 CXCL11 AEBP1 MMP11 BLMH NPTN ARHGDIB COTL1 SCGB1D2 EFHD1 JUP GALNT6 F2R MX1 CTSB COL4A2 SPATS2L LAP3 ADGRF5 TMEM204 STOM IFITM3 BEX3 MMP14 FBN1 HERC5 MARCKSL1 IDH2 H4C8 HES4 H2BC15 DUSP6 SERPINB9 TSPAN15 H4C1 MFGE8 INSR IFI27 PDCD6 APP CRISP3 LGALS3BP PSMB8 PLPP1 PROM2 LMO2 MCF2L WDFY1 TFDP1 TRPS1 CCL5 APBB2 POLR2G LAPTM5 COL15A1 COL8A2 H1-0 H4C4 A2M THY1 MYL12A COXFA4L3 FGL2 CRIP2 FILIP1L TNFAIP3 ATF5 SEPTIN11 S100A16 LAMB3 LOXL1 SRCIN1 ADAMTS2 TPM2 INHBA PLAAT4 GSN VDAC1 CTNND1 FCER1G ERH HOXB3 CRIP1 LSP1 COL18A1 EHD4 LTF TRIM29 ABRACL GBP1 PTPRB PPP2CB CD93 ARPC1B CAVIN3 CD200 CDC6 FHL3 H2BC3 TOP2A SAMD9L DBI CORO1C ZMIZ1 ATG5 MSL1 PLEKHG2 MDK SEMA3F ASS1 IFIT3 EDNRA SELENOH CD74 PLAT PCDH17 PNP TIMP3 ENG IGFBP7 GBP2 PILRB TPM1 ACTG2 MYO1B QKI VWF MAP4 SKIL CANT1 PIGR CXCL14 LOXL2 H1-5 H1-4 NHERF2 VAMP5 LBH SIPA1 RARA H3C10 BMP8A CDH5 MLPH NRARP ANO1 CST1 COL5A2 HERC6 F3 LAMC2 OASL MLLT6 HSPE1 IFI16 CST3 PCDH12 GSDMB COL12A1 AFAP1L2 MIEN1 ENTPD1 RAB31 UBD MSN SULF1 ATP1B1 PSME2 TMEM258 TGFB1 IFI6 ATP5PD EPCAM ESRP1 CXCL10 GFUS LCP1 AFAP1L1 CRABP2 BST2 H2AC7 COL6A2 SPARC KRT8 SDC1 PML PXDN DDX60L COL10A1 OLFML2A H2BC5 ITGB6 ARF3 LAMB1 PRSS23 ZNFX1 PLAUR CLIP1 WDR1 APLNR EFHD2 TAB2 COX6C LMNB2 BGN RAMP3 PDGFA IFIH1 ARPC2 SNCG FCGR3A JAG2 SPRY4 MYLK WARS1 GAS6 FMNL3 LAMA5 CD24 ITGA1 DDB1 BMP1 PTPRF ADAMTSL2 ASPH CALCRL TAP1 MFSD12 GASK1B TACSTD2 ROBO1 FGB UBB DKK3 AGRN HNRNPAB PLVAP NUDCD1 IGFBP3 PGAP3 SGK1 SCGB2A2 SPRY1 FKBP3 ITGA3 TIMP1 ETS1 ITGAV TCF4 TGFB1I1 LAMA4 MYH9 PLSCR1 IFITM2 PODXL CFB STARD3 PSMB2 IFI44 MANF PLXDC1 TAGLN LBP FPR3 GCHFR ATP5MF RAB11A TGFBI ANPEP PPDPF ECE1 ACTR3 KRT18 DPYSL3 CAVIN1 FADS2 MCAM GJC1 VASH1 COL4A1 SMARCE1 SPP1 S100A14 SET H2BC9 CASC3 ITGB1 OLFML2B KRT5 ITGA5 ATP5F1B ITGA11 KTN1 PTPA UACA PDGFRB DSTN NRP2 PITX1 CAV2 DYNC1I2 COL11A1 CLIC4 WIPF2 ISG15 COL1A1 GLIPR2 PDLIM7 CMPK2 H2BC17 FGG THRA PPM1F RIGI PTK2 COL5A1 DDR1 MUCL1 LCN2 ZYX TAGLN2 MAL2 RHOB ISG20 GREM1 OAS1 PTPRE NES ACTN1 CALD1 SPINT2 IFI44L KRT14 MED24 CD34 MCM7 CPD COL1A2 PSMA4 NOTCH4 SERINC2 KRT6B NOS3 LAMC1 ARHGAP31 ADAMTS12 MARK2 GJA1 ANXA5 PEA15 MYL9 GNAS ERBB2 H3C8 FOXA1 SLPI FSTL1 RDH10 OAS3 MPRIP ORMDL3 CCL2 CDH11 VIM CCT7 H4C5 TFAP2B CCN2 RNF145 NREP JAG1 NID1 DHCR24 TNFSF10 CHN1 MT2A MX2 ELAPOR1 S100A11 DLC1 UNC5B H4C3 H2AC21 POLR2K LAPTM4B LLGL2 OAS2 CCND2 PHLDB1 XRCC5 SHANK3 RGCC YWHAH XAF1 CLDN4 LEF1 PALLD PICALM IFI30 EPSTI1 PLEKHO1

Column: Table1.docx-0-Unnamed_1
Genes (221): EEF1G RPL21 TIMP1 GAS6 SERPINF1 TGFBI COTL1 EMP3 SNCG MS4A6A MX1 LRP1 LGALS3 GSTP1 ANXA1 HLA-DPA1 NPC2 FCGR3A CD2 RPL36 BBLN ADAMTSL2 ZFP36L2 SPI1 LSP1 ARL6IP5 YBX1 LIMD2 CTSK C1QA GPNMB ANXA2 TXNIP MGP ARHGAP31 PRSS23 SAT1 SERPING1 HLA-DPB1 ARHGAP45 S100A10 HLA-DRB5 ACTA2 HLA-E C3 MMP9 COL6A2 TNC DPYSL2 C1R MYL9 ADAMTS12 MARCKS LTBP2 CTSS TPT1 MFGE8 CCNI HLA-DQA2 THY1 LUM AIF1 H2BC3 IFI30 MT-ND1 TAGLN COMP CD74 CCL5 PTPRC MRC2 MT-CYB SFRP2 NNMT SAMHD1 SULF1 HLA-DRB1 BGN H2AC21 PLEKHO1 HCLS1 HLA-DRA COL5A2 HLA-DQB1 DCN TYROBP FSTL1 CAPG CXCL12 SPARCL1 COL3A1 ADA2 GSN VWF GIMAP4 COL6A3 HLA-DMB SPARC SRGN TIMP2 FN1 LAMB1 NCOR2 POSTN RPL18A CST1 COL4A2 SERPINA3 ENG LST1 HLA-DMA VCAN CD68 COL15A1 COL12A1 HLA-C RAC2 APOC1 PCOLCE CD52 C1QB TYMP CTSC LGALS9 MT-CO2 FBLN1 CCN2 GPSM3 CXCL9 MT-CO1 CAVIN1 SERPINA1 TIMP3 FCER1G RNASE1 MT-ND4L FYB1 FLNA BRI3 LCP1 C1QC ISLR MT-ND3 MSN CALD1 AEBP1 CD163 PPP1R18 H2BC9 CORO1A GMFG SH3BGRL3 CDH11 CD14 CSF1R MT-ATP6 MT-ND2 S100A4 CTSD COL5A1 JCHAIN KCTD12 CTSB HLA-A MT-CO3 RPS9 COL6A1 B2M LYZ FBN1 PSAP IFI16 IL32 A2M SFRP4 HLA-DQA1 RPL27A MT-ND5 FGL2 FTL IGFBP7 ID3 MT-ND4 COL18A1 ZFP36L1 LGALS1 TMSB4X RPS25 COL1A1 CCDC80 S100A6 H2BC5 H2BC17 EMILIN1 GNAI2 HSPG2 APOE ZYX LAPTM5 COL1A2 HLA-B MMP2 RPS3 H2AC11 THBS2 C1S COL4A1 NAP1L1 FXYD5 H2BC15 CTSH H2AC7 CYBA LTB LGMN CTHRC1 IGFBP3 VIM SLC15A3 WIPF1 FOS

Column: Table1.docx-0-Unnamed_2
Genes (895): RABL6 NDUFV1 RPL11 UNC13D TMEM208 COTL1 PCOLCE HCLS1 CD151 ACTR1A YIF1A B2M CXCL9 SLC39A13 ABR SNX17 NR4A1 ENG SLC12A9 C1QC SH3BGRL3 HM13 PSMC3 UBC RPL35 ADIRF CHID1 RPS27 S100A13 APRT CARD19 MICOS13 ATP6V0E2 PRKACA CYB5R3 FABP5 G6PC3 TIMM8B STOML1 CABIN1 IGFBP7 SYTL1 UBL4A THBS2 SLC52A2 PLEKHO1 TAGLN PTBP1 PDLIM2 IGFBP2 NUCB1 SCAP ISLR CLCN7 RGS3 DCN RAB1B COL5A1 CAPG TUBB SMIM12 COMP ZFP36 RPS19 SIVA1 COX4I1 MRC2 ARHGDIB FIBP S100A6 TIMM17B GSTP1 RPL18A C1S BRMS1 LMAN2 NINJ1 UBE2M TOLLIP FYB1 RPL13 AIF1 RPS2 PSMB8 IRF1 COX5B CYP27A1 EMP3 SYMPK GLIS2 CCM2 CD52 MCAM PPP2R1A CASKIN2 BLVRB TLE5 OXLD1 CCDC12 CNPY3 CDK10 TNFRSF1B HSD17B10 TMEM222 AKR1B1 CSF1R EGFL7 KRT18 PLEKHM2 HCST NNMT SERPINE2 MAZ LAMB1 COL6A3 HLA-DQA1 SCRN2 TXN2 PAXX SCAMP3 SLC12A7 ST14 MMP9 COL8A1 TMEM132A TWF2 ZBED1 FAM32A LSP1 SRGN GNG11 PKM TNFRSF12A CCL2 PRMT2IP TRAPPC2L AKR1A1 DNM2 EIF4G1 COL3A1 TAX1BP3 EIF3G RPL5 HLA-DQB1 BAX ADAM15 POSTN TIMM10 EIF5A CHD3 S100A4 TCF25 SRM C12orf57 CHPF RPL27 ECH1 NUDT16L1 PHRF1 GAS6 MYDGF TRIM28 GPC1 ANAPC11 CD81 CSRNP1 SF3B5 HDAC11 VASP NCOR2 CLUH PIEZO1 SFRP2 SELENOO PPP6R1 IFI16 MGAT1 CCN2 MED15 DDT CD4 GBA1 PRSS8 CALD1 TNK2 ERBB2 HDGF STUB1 RPL12 NDUFS8 PRMT1 MFAP5 PLD3 IER3 CORO1A NDUFB2 HDAC7 RPL4 EPN1 TMEM205 RPS21 ATP6V1F RPL13A GLIPR2 WASHC1 HADHA MUC1 LTBP1 ETHE1 DDIT4 COL15A1 SCYL1 NAGLU ELN RPS11 RHOC CTDSP1 RNF181 BST2 ACTN4 ITGA7 CYB561D2 ZNRD2 LIMD2 ADGRF5 ARL6IP4 PPP1R18 SIGIRR RFNG SLC25A6 RPLP2 GLG1 RPL15 POLR2F LBH COL1A2 BCL3 ARL2 NUDT1 LRRC32 FOS SERF2 RCN3 MT2A VAMP5 SCAMP2 MYL6B EEF2 ARRDC2 TP53I11 CARHSP1 SPOCK2 PLXNB1 QSOX1 HSPG2 TPSB2 TMSB4X TUBA1B NAGK UPF1 FBLN5 LTBP2 NDUFA11 GJA4 DDR1 RPS12 ARHGAP45 FXR2 PYCR1 CNN2 RFXANK FBRS NDUFB7 SLC25A39 RPL7A IGSF8 TUBA1C MTX1 AGAP3 DHRS4L2 PFDN5 CRELD1 OBP2B RPSA SH3GL1 CST7 SDC4 FTL CD34 UBA7 CTSK NIBAN2 THBS1 PGAP6 CAPS LDHB NDUFA13 INTS11 SLC75A1 CLIC1 RAMP1 HLA-DRB1 CHPF2 AP1B1 SPDEF VPS25 ELF3 KRT8 IRF3 PIGQ SIRT7 MFAP4 FSCN1 VSIR ARHGDIA RELB MCM7 GADD45B RPS13 PHB1 GRB7 AKT1S1 TYROBP PLA2G15 PTPN7 CLTB THAP7 GPD1 MAF1 OGDH MICAL1 ENTPD6 AXL FIS1 MAF LYPLA2 ISG15 MINK1 IER2 NDUFAF3 GPR108 MSRB1 PPIB SRA1 TUBB4B PRPF31 FN1 RPL38 CYC1 KRT7 KIFC3 AGTRAP OS9 SERPINE1 LY6E ARID5A CD2BP2 BRAT1 PPP4C RPS9 CRISPLD2 POLL SND1 FCGRT ACADVL TMED9 ATP13A1 RPS5 PDXK PHF1 TEX264 TSSC4 HLA-A COPE FBN1 TPM1 CAV1 DDX39A TRPC4AP HLA-DPB1 SH3GLB2 TRAF7 MFGE8 CSK MYL9 MYL6 IFI27L2 UBTF PEMT TFE3 CUL7 ABCA3 STAB1 PSMB5 HLA-DMB RPL21 RPS18 PLEKHJ1 NDUFS6 ATP6V0B TNS2 LYZ MAP2K2 CD14 TAP1 LAMTOR4 PIH1D1 CIAO2B GPI FARSA C1orf162 PPP1R12C FADS3 PTP4A3 HYAL2 OAZ1 F13A1 C1QB BCR DPP7 UQCC2 PRRC2A TPI1 RGS5 NAB2 GSN ARAP1 EDF1 WDR46 OLFML3 LAPTM5 IFI35 PHPT1 HLA-DPA1 IDH2 DNAJB2 COL5A2 LMNA HLA-B TRIR LAMTOR1 COX7A1 TMEM256 FBLN1 ACTB CST3 G0S2 RPL8 NPDC1 SAA1 MFAP2 MYO9B BOK SREBF1 FAP FHL3 DDAH2 CIB1 LRPAP1 UBB ETFB SERPINF1 WIPF1 COXFA4L2 NUDCD3 VKORC1 USF2 A2M HLA-DRA PLXND1 KRT19 ITGB2 SNCG MXRA8 EEF1D C1QA PAFAH1B3 GPX4 NES ADRM1 TMEM129 UQCR11 RPL28 ATOX1 INF2 PLXNB2 NSUN5 ZNHIT1 MTG2 RABAC1 PTRHD1 BAG6 B4GALT7 MYO1F RPLP0 MBOAT7 HIGD2A GPS1 MAN2C1 HLA-E CLK3 ARHGAP1 HLA-C CAVIN1 MRPL54 MRPS12 VWF RBM14 FAU DCTPP1 JUP TSPAN4 GADD45GIP1 ICAM2 GNAI2 CCN1 COL12A1 LGALS1 PLTP PSMB6 LGALS3BP MTLN TMEM115 ENO1 NAA60 TMED1 BCAR1 FSTL1 FMNL1 GNB2 PHLDB1 MARCKS UNC5B XAF1 VIM C19orf25 CD3E LMF2 CCDC137 UNC45A TOMM40 ATP5MC1 LAMA4 UBA52 PLVAP SLC25A22 NUMA1 NUBP2 P4HB IGFBP4 SPARC LRP1 NCLN MSN NDUFS7 IFITM3 IGFBP3 PSME2 TMEM119 ZYX TUFM TTYH3 ERF CMTM3 CUTA EHD1 GRN RNASE1 CHCHD5 PLAUR FTH1 RPL36AL GRAMD1A MYO1C P3H1 RPS10 TSPO CIRBP RPLP1 BGN POLR1H SIRT2 UQCC3 MGMT DRAP1 PSMB9 HSPB1 SHISA5 ABCA2 CTSD LSM7 BRI3 MVB12A GYPC RPS15A FAM50A TCIRG1 C19orf53 TAGLN2 MAPKAPK3 CDC37 FLII SELENON TXNIP GSTO1 DBNL BAD SLC35H1 GIPC1 IFI27 ZFTRAF1 RARRES2 COX8A PRG4 TGFBR2 OTUB1 TPSAB1 RPL32 RHOG PSMB10 RPS29 CHRD CORO1B RNH1 PSMB3 FABP4 PLAAT4 AP1M1 EPHA1 PECAM1 ISOC2 PRAF2 GAPDH TUBB6 FKBP11 TMBIM1 CALR COL4A1 CXCL12 ANO9 NOSIP NOXA1 ACAP1 FKBP10 DHRS3 PLIN3 CTSA MICALL2 COL6A2 RPL10 LST1 JAG1 IFITM2 TNFRSF14 ARHGEF1 S100A16 RANGAP1 S100P NECAP2 OST4 JUNB OAF PDRG1 ISYNA1 MRPL12 MXD3 RHOT2 NUDT22 PLOD1 CSRP1 TRABD HGS ACTA2 AGPAT1 TAPBP NT5C TMEM219 MRPL55 COL1A1 RPS15 ZNF692 SERPING1 TGM2 CCL5 FZR1 SHFL HLA-DMA SNRPB ID3 COPS9 AUP1 YKT6 COL14A1 LZTS2 GIMAP7 SSNA1 ENGASE EPS8L2 ERCC1 PPP1R14B RPS14 IL32 LCP1 MAN1B1 PSMG3 TIMP1 COL18A1 POLR2E STX10 ELOVL1 PHLDA3 TMEM250 JCHAIN THY1 ITGB4 EFEMP2 PFKL ANXA1 HLA-F AP2M1 FUOM GMPPA CIAO3 RPL27A PALLD LUM CDH5 SSR4 CD74 ARRDC1 CD2 MBD3 MMP2 POR CALHM2 HLA-DRB5 YBX1 ZER1 NRBP1 PRELID1 SMTN CD68 DGKZ CERCAM STAT1 ECSCR REEP4 GFUS CAPZB HTRA3 PGLS WDR6 SELENOH ARFGAP1 PDGFRB FASTK ABTB1 SPARCL1 SLC25A29 EIF6 CTHRC1 DPP9 FCER1G KIF12 PML RPS20 PTPA CAPN1 TUBA1A SERPINH1 ARF5 MRPL4 DTX2 DAP DPT CCDC80 TMC6 MADD NOC2L RPL29 RPL3 TRIP6 AEBP1 H2AJ DCXR NAPRT DDX56 ECE1 TRAPPC6A GPAA1 VPS28 SPTAN1 KCTD12 ZSWIM8 MAP4 MMP3 SLIT3 C1R SFRP4 LAMB2 RPS27A RBM42 FBXW5 GAA PTOV1 VCAN STARD3 MYH9 AP2S1 CCAR2 FAM20C PINK1 STRN4 SLC3A2 AGRN COL6A1 SRRM2 TSKU TMEM176A ITGA5 SLC38A10 PFN1 CD36 UQCRC1 MDK ARHGAP4 RPL18 NPC2 CLDN4 SLC2A8 COL4A2 TMEM176B PRDX5 MVP VASH1 CHLSN PGAP3 TPT1 AURKAIP1 TNIP1 BLOC1S1 SNRPD2 C3 SPON2 DPP3 BBLN TIMM44 EGR1 GSTK1 FBLN2 RPS25 GUK1 FXYD5 RPS28 FAM193B RHPN1 CCS TPM2 RALGDS ELOB ANGPTL2 GMFG NDUFB11 STING1 SLC66A2 RPL36 CCDC57 RPS8 PYCARD DMAC1 MS4A6A RPS16 RPS26 TRAF4 SUPT5H COL16A1 P3H3 CILP PSMD2 CDH11 ESAM URM1 NBL1 CYBC1 R3HDM4 SEC61A1 IDH3G CD99 PSMD8 CLPTM1 RAC2 PLEC RCE1 NAA10 TXNDC11

Column: Table1.docx-0-Unnamed_3
Genes (490): CANT1 PGAP3 WIPF1 LMO7 PSMA5 MYO1B ATP5F1B SCGB1D2 CDH11 YWHAH NHERF2 FBN1 SPP1 PTMS CP SPATS2L BST2 CHN1 AFAP1L1 HLA-DRB1 AFAP1L2 PTPRG LAMA4 ITGB1 SEMA3F GSDMB PICALM ELAPOR1 CCND2 HLA-DQA1 VAMP5 CST1 H2BC3 PLEKHO1 EPSTI1 JAG2 FOXA1 RARA TFDP1 ETS1 CLIC4 XRCC5 CXCL11 EHD4 HLA-DPA1 LCP1 SHANK3 NRP2 LCN2 CAV2 DHCR24 CORO1C COL4A2 H2AC11 DDR1 ARPC1B TPM2 NREP ANO1 MARCKSL1 TIMP3 COL12A1 ESRP1 IFITM1 PIGR TACSTD2 H3C8 PLVAP HSD17B10 MUCL1 KRT14 XAF1 PPP2CB THRA APBB2 CXCL14 H1-5 PDGFB TIMP1 VASH1 PMEPA1 TGFBI COL10A1 S100A2 SPINT2 PTP4A3 IFI30 FN1 TAP1 TNFAIP3 LAMC1 ATG5 CASC3 ACTR3 ZYX CNN2 IGFBP3 PLIN2 SERINC2 GBP1 PHLDB1 ISG20 HSPG2 FMNL3 FCGR3A RGS5 IDH2 CALD1 ACTA2 PCDH12 CTSB ANXA5 CRIP2 MED24 CFB ABRACL POLR2G LOXL1 KIAA1217 ITGA11 ID1 H2AC21 ITGAV OLR1 H2BC17 CD74 ISG15 COX6C IFITM3 PDCD6 COL5A2 ARHGDIB MYADM TSPAN15 CCL5 GJA1 PSMB1 TRIM22 CCL2 CAP1 QKI MPRIP PLAUR TP53I11 CD34 WDR1 IGFBP5 CRIP1 SULF1 PTK7 MYL12A PLAAT4 CCT7 GLIPR2 KRT6B RAB11A H1-4 JAG1 NUDCD1 DDB1 ATP5PD DLC1 COTL1 LAMB1 PLSCR1 TGFB1 MYL9 TAGLN2 H4C4 GASK1B MAP4 ENTPD1 PPM1F MMP14 MX1 RNF145 PTPA CTNND1 GALNT6 ASPH VASP MARCKS ACTB MT2A PSMB8 HECW2 SKIL PROM2 PLAT TRIM29 HLA-DQB1 UBB TMEM123 APLNR ADGRF5 SIPA1 LBH CST3 BEX3 COL6A2 GNAS OAS2 PSME2 ROBO1 IFIH1 CD93 KRT8 ARPC2 H2AC7 OAS1 GSTO1 CD200 OAZ2 TNFSF10 GAS6 ATF5 DKK3 ANTXR1 HNRNPAB MAL2 NES MARK2 FLNA HLA-DPB1 ARF3 LAPTM4B RAB31 IGFBP7 TAGLN ARHGAP31 FKBP3 ATP5MF ERH KRT5 ECE1 PFN1 PALLD LMNB2 LAMA5 H4C3 PXDN USP18 PLPP1 FHL3 TGFB1I1 SPARCL1 WARS1 PML NHSL3 NID1 PHLDA1 THY1 UACA SLPI UNC5B GADD45GIP1 ITGB6 CALCRL CAPN13 COL4A1 LUM CXCL10 MYLK EPCAM DDX60L PTPRE CLIC1 ENC1 LAMC2 PTK2 COL1A2 CD24 RHOB IFI16 SEPTIN11 MFSD12 FSTL1 S100A16 LLGL2 JUP ORMDL3 RGCC BMP1 PDGFA LGALS3BP GBP2 HLA-DRB5 COL1A1 BMP8A FGL2 H1-0 KTN1 PILRB PCDH17 LMO2 ZMIZ1 NOTCH4 CDC6 H4C1 F3 MCF2L OAS3 MLLT6 KDR GNLY SPARC VIM MX2 EFHD2 MICAL2 PDGFRB ADAMTS4 EFHD1 NPTN ADAMTS2 NOS3 UBD PTPRF ZNFX1 MDK H2BC15 ATP1B1 FGB IFI6 ZDHHC20 OLFML2A H4C5 ANPEP H2BC5 HERC6 RGS1 IFI44 FNDC3B SPI1 PDLIM7 PSMA7 SOD1 CAVIN1 GJC1 HES4 CLDN4 GTPBP4 COXFA4L3 LAMB3 FGG SET MYH9 LY6E GABRE GRAMD1A NRARP CRISP3 MCM7 S100A11 MSN COL18A1 LGALS1 STARD3 TAB2 PEA15 SELENOH DYNC1I2 AZGP1 SGK1 TPD52 RDH10 RIGI TMEM258 COL11A1 MANF OLFML2B HOXB3 KRT7 AEBP1 F2R HERC5 PREX1 SDC1 ACTG2 INSR SAMD9L PODXL IFI44L GREM1 ITGA5 CMPK2 CDH5 ITGA1 LBP APP ASS1 LSP1 LAPTM5 ITGA3 SPRY1 COL5A1 MRC2 A2M MFGE8 HLA-F MCAM GFUS DSTN LAP3 OASL ESAM EDNRA GCHFR SPRY4 CXCL9 FCER1G TMEM204 TCF4 WIPF2 DPYSL3 GSN SRCIN1 LOXL2 SMARCE1 PNP STOM ACTN1 DBI THBS1 ARPC1A PLEKHG2 PSMB2 MIEN1 FPR3 IFIT3 LTF PPDPF AGRN PRSS23 HLA-DMA BGN GBP5 PTPRB SCGB2A2 TPM1 POLR2K GBP4 TFAP2B INHBA TOP2A BLMH PLXDC1 SERPINB9 IDO1 IFI27 COL15A1 H2BC9 MMP11 FADS2 IFITM2 PSMA4 CAVIN3 MSL1 COL8A2 S100A14 CTNNB1 CRABP2 DUSP6 GATA3 CPD VDAC1 TRPS1 POSTN PSMD3 ENG CLIP1 VWF DEK H3C10 LEF1 ERBB2 PITX1 ADAMTSL2 CRYBG1 FILIP1L KRT18 WDFY1 MLPH HSPE1 CCN2 SNCG ARHGAP45 RAMP3 ADAMTS12 H4C8
